Paper: PMC10720224
Gene lists read by software from the paper's tables and supplementary files (Rummagene). Names were converted to human gene symbols, whatever the organism studied; row order is not kept.

Column: 12863_2023_1182_MOESM1_ESM.docx-5-Symbols
Caption: WGBS was conducted on LDM tissues from six individuals, and yielded approximate 553.2**1**  Additional file 1: Table S1. The quality control of sequencing data. Table S2. The mapping rate of clean data of LDM tissues. Table S3. The distribution and the conditions of the top DMR between two goat species. Table S4. The enriched top pathways of hyper DMR. Table S5. The enriched top pathways of hypo DMR. Table S6. The intersection set of DMR genes and DEGs. Table S7. The PPI node score of 11 hub genes. Table S8. The methylation sites of 11 hub genes. Table S9. The expressions and methylation levels of 11 genes with correlations in hypo DMRs. Table S10. The growth traits of hybrid goats and Hainan black goats in LEA. Table S11. The primer sequences for RT-qPCR. Fig. S1. The sequencing depth distribution of all bases for Hainan black goats and hybrid goats. Fig. S2. The sequencing depth distribution of base accumulative in Hainan black goats and hybrid goats. The x-axis meant the sequencing depth; the y-axis meant the percentage of accumulative fraction of bases. Fig. S3. The average CG context number of chromosomes in Hainan black goats and hybrid goats. Blue color meant Hainan black goats, and orange color meant Hybrid goats. Fig. S4. The classification of mean mC proportions in LDM. Fig. S5. The methylation level distribution of mC contexts. Fig. S6. The average mC levels in different functional regions. Fig. S7. The length density distribution of three mC contexts in LDM. Fig. S8. The DMR analysis of LDM between Hainan black goats and hybrid goats. Fig. S9. The number of annotated genes in DMRs. Fig. S10. The correlations between methylation levels and the expression of DEGs in hyper DMR. Fig. S11. The RT-qPCR results of 5 most important genes
Genes (148): EXT1 RELB JARID2 FAM124B EZH2 TTC39C TSC22D3 ARHGEF10 MCEMP1 GALNT15 LRIG1 PEG3 CELSR1 SYNPO2 TET2 B3GAT1 NR4A1 AKT2 RGMA LRRC8E MSTN MAP3K14 SLC16A5 RASGRP2 ESRRG OSBPL6 SPTBN5 FAM234A HS3ST5 TIPARP TIAM1 ADAMTS10 LGR4 SGMS2 DNAH11 SLC25A25 RUNX1 LNX1 SHE MAPK8IP3 VGLL2 PRICKLE2 HOXB3 CTBP2 PLEKHG1 ZBTB16 PDE4B IDO1 MN1 DPF3 AKAP12 NCF2 MYOM2 TNS1 PTCH1 F13A1 GPR37L1 GALNT9 ASPNAT CDKAL1 LDB2 NR2F1 ADCY5 SLC37A3 ITGA8 TRABD2B JPH2 MIDN CRIM1 PRRG3 ACP5 COTL1 RAPGEF4 ZNF385B FOXO6 SGCD PAK6 SORCS2 PANX1 RUNX1T1 IRS2 CLEC4D AGL FLNC DOT1L FAM107A TRAF7 EMP2 ARPC2 MGLL EGR3 FOXO3 SH3RF3 RFLNA ETS1 RGS3 SETBP1 SLC4A7 YWHAZ RYBP LIMS2 IL2RA PTPRF ANKRD12 CHKA SFRP5 SNX25 TRIM2 SLC25A5 FNIP1 PAWR ADIG PKIG CDC42EP5 BRD2 PINX1 ATG13 CAPN10 KIF17 BCL3 TLE3 BTG2 CPEB4 FOXS1 TMEM120B ARID5B GPR68 ABL1 AHDC1 IL34 GIPC2 GNAO1 MYO9B CLIC4 PLXNA4 PRKG1 PLN YPEL2 ABCA10 ITPR3 TAF4B TMEM201 XIRP1 CBFA2T3 PTH1R SH2B3 ASB2 BANP

Column: 12863_2023_1182_MOESM1_ESM.docx-6-Symbol; 12863_2023_1182_MOESM1_ESM.docx-7-Gene_Name
Genes (11): ADCY5 AKT2 GNAO1 PRKG1 FOXO3 RUNX1 NR4A1 FOXO6 EZH2 IRS2 ZBTB16

Column: 12863_2023_1182_MOESM1_ESM.docx-8-Gene_name
Genes (11): NR4A1 FOXO3 FOXO6 IL2RA ZBTB16 RELB ITGA8 PRKG1 FLNC MAP3K14 AKT2
